Paper: PMC7618200
Gene lists read by software from the paper's tables and supplementary files (Rummagene). Names were converted to human gene symbols, whatever the organism studied; row order is not kept.

Column: EMS209254-suppement-Supplementary_Material.pdf-2-HIPK2_2
Genes (11): BRAF, IRF2BP2, BRMS1, PDPK1, FLI1, IRF1, PTEN, CDCA5, BRD2, DHX9, NANOG
